Source: Rummagene, which extracts columns of genes from supplementary tables. Genes are given as human symbols even where the study used another organism, and not in the table's order.

Genes (30): BSG, SF3B2, EEF2, ARHGAP6, STIP1, NUCLEOLIN, MATR3, TMEM62, DHFR, LRRC28, HMGB2, ENO1, ACTB, TUBA1B, PADI2, ATP1B1, CALR, ARB2A, AKAP12, HSP90AA1, PTS, STK3, RPSA2, C1QTNF5, HSP90B1, MYO1C, P4HB, ACTG1, HSP90AB1, RPS11
Column: 41467_2025_64668_MOESM3_ESM.xlsx-Table_S2_PAR_CLIP_rep1-Gene_name

Genes (17): HSP90AA1, COLEC11, HSP90AB1, ZNF684, PUM1, PTS, MDM2, LRRC28, ATP1B1, SFPQ, RPL4, STK3, LOC112694756, RPSA, ARB2A, DHFR, PADI2
Column: 41467_2025_64668_MOESM3_ESM.xlsx-Table_S2_PAR_CLIP_rep2-Gene_name

Genes (2004): DDX21, NAT10, SON, SPDYC, RPL19, ARL15, ATOSB, TBK1, KLF6, PSMB1, SKIL, HADHB, RPLP2, VCL, ZWILCH, MYH9, VMP1, CCDC71L, CYB5D2, CTNNAL1, SELENOH, CCN1, TMEM106A, TPCN1, KPTN, SPATA2L, NHERF1, KLHL18, CLTA, ING4, PSMC5, ZNF397, DUSP6, PDF, TFG, KAT7, H2AX, SEC14L1, P4HB, AP1G1, PKN2, PPME1, C18orf32, HNRNPC, AP2S1, PLPPR3, NUP188, ISG20, CRY1, ITGA3, HAPSTR1, ARL2BP, SMIM14, TERF2IP, ZBTB5, BAHCC1, UBR4, SUMF2, ZNF513, KARS1, TPST1, HAGHL, ACOX1, PTCH2, HYCC1, STAM2, PEX19, UBE2D3, PLEKHF2, ANP32E, ITPR1, CLCC1, WDR5B, TTC32, F2RL1, TZMP1, DDIT4, LYPLA2, ERN1, ARRDC3, ARHGAP26, FTH1, HNRNPA0, CCDC121, BAZ2A, SLC30A5, TRMT10C, CYB5D1, ILF2, RPS3, RPL26, AASDH, MRPL49, POMT1, CDR2L, TAF1D, DDX19A, GRIN2C, TTPAL, SLC25A17, LAMB3, EAPP, DNAJB2, PANK2, CFAP418, SACM1L, NT5C, RNF223, PTMA, TMEM80, CHMP1B, VPS37B, HOMER1, TRA2A, PPP4C, EXOSC4, TOMM6, CEP95, S100A10, TPMT, POLR1G, SKP1, ANKRD12, DAPK3, HYPK, LOC122526780, SEM1, SERTAD2, EHD4, LUC7L3, SLC35B1, LRIF1, SDHC, KLHL27, PRKRIP1, SUPT5H, SRPRA, ZNF503, PAN2, TRMO, HES1, FAM81A, RACK1, JAG1, ADIPOR1, COX18, RO60, CREM, SLC7A5, TRIM37, NDUFB9, HNRNPUL1, C1orf52, RPS15, TUBB4B, CCNL1, JUN, CAPNS1, ZNF414, MCRIP2, DHX38, NBPF1, TOR1AIP2, TSPAN4, EEF1AKMT1, SIDT2, FOXC1, OR51B5, TRMT112, RABGEF1, MEGF6, H3C10, IRF6, PPM1D, TNFRSF12A, FAAP100, WSB1, FABP5, RIT1, SNAPC4, IER5, POLH, MYH7B, COL20A1, COXFA4, GOLGA4, TRIB1, TOM1L2, SHOC2, MIF4GD, ABI3, KNTC1, POLD1, TUBA4A, SOD1, NIF3L1, ALG13, SMURF2, TRAPPC6B, MAPK1IP1L, COG1, DDX60L, TFAM, PMF1, CALCOCO2, CINP, KRABD2, PSMD14, CENPC, HIGD2A, PIAS2, HBEGF, ZC3H4, MYL6, GAN, RRM2B, TOB2, ACTR8, HELQ, NAT14, CA8, TMEM179B, TSSC4, PTPA, TPI1, GEMIN6, TAF9B, DNAJC30, SF3B6, PTPN23, TMSB4X, IFRD2, DVL2, JPT1, DND1, RANBP2, COX15, LRRC8A, ATXN1L, TRIM52, RETSAT, SPTY2D1, TMBIM4, CHD4, JUND, TUT1, CHCHD7, BCLAF1, PTGES3, MPHOSPH9, YWHAH, DPY19L4, IRS2, BACH1, FUS, C11orf24, TRA2B, DCP1A, SEPHS2, HARBI1, MBTPS1, PERP, RPL37, MTHFSD, ANAPC4, PHKG2, IMMT, SLC25A16, MRPS17, DNM1L, SLC25A4, GALE, ALS2CL, CYC1, KLC1, KLHL23, PLK2, ZBTB10, HBG2, THBS1, ESPN, BAMBI, SLC36A4, DZIP3, SLC25A32, C6orf62, NAA38, ARF1, KPNA4, BCL9L, CNPY2, RPL29, SLC30A6, PTOV1, DAB1, PHF20L1, MUS81, PPP1R8, ZFAND2B, MRPS18C, TPRKB, MICU2, SLC9A1, ZFAND1, RAD23A, COX20, TMEM183A, ZNF326, SRSF5, ISCA1, TMEM167A, NIT1, NPB, NAGK, NECAP1, STRADA, RPS8, EPHX1, SRSF10, PTPN13, HNRNPA3, C11orf68, NOP16, MIDN, PPP1R12A, TJAP1, ECI1, SFR1, YKT6, SIL1, AZIN1, FBF1, EFNB1, INTS6L, BSG, RPL39, RPSA, SNRNP40, KRABD5, LDLR, PDLIM7, FBXO31, POM121, GAS6, PMAIP1, ARL5B, PYGO2, TBCC, APLP2, VEZF1, PSMC3IP, CD68, CHMP4C, E2F3, KANSL2, PCF11, EME1, RNF139, NGFR, SH3BGRL3, UBE2W, TRIM25, TIA1, CCDC47, TSPAN31, USPL1, AFMID, LRPAP1, RNF11, MTHFR, CALHM2, SPAG7, MSH4, KIF21A, MED16, LASP1, RCC1, FBRS, ERO1B, NARF, KYAT3, AHCYL1, TP53, MRPL18, PIM2, IARS1, TAF7, TMEM223, UBAP2, RABAC1, TNFSF9, MXD1, RBM12B, MGAT2, IPO9, SETDB2, EMG1, WBP1, TYSND1, GMPPB, SRSF1, FBXO5, TRAPPC9, EEF1AKMT2, POLDIP2, STXBP3, BUD31, GNG5, TM9SF3, NFKB2, MAF1, OAZ1, KIF1B, SMTN, CRISPLD2, XTBD1, PGLS, KLHL15, TMEM126A, RNF225, SEC31A, PMM1, ERRFI1, TM2D1, MYO1E, NPLOC4, TOMM20, HSP90AB1, LOC730098, MTERF2, ATP5MC1, USP8, SLC25A10, TANK, BAG2, DCAF16, SDF2L1, GAL, AMIGO3, SRRT, PRNP, CHPF, IBA57, TNFRSF25, C5orf15, PDE12, KLF5, GLE1, EFHB, IL23A, RIC1, CSRNP2, POR, CDC6, FOSL1, PSMD4, LAMTOR1, LAMA2, TLCD1, XPR1, PTGR2, NUFIP2, DRC10, ETFBKMT, ZFP36, ZNF512, RBM12, GMFB, ACTG1, OSR2, LGALS1, PNN, PGGT1B, P2RX4, HES6, ZNF839, UCHL5, PDP1, HJV, USO1, GTPBP1, ZSWIM7, MRPL58, MRPL43, SAFB2, KATNA1, GNAI3, RCCD1, DYNLT4, RPS13, PHLDA1, C1orf74, TAF12, SRRM2, ARL6IP1, HEXIM1, CDK13, PRRG2, RPS29, C16orf95, COTL1, DDX49, DDX39A, PLEC, SCFD1, METTL25B, HSP90B1, KDM4A, EID3, CDC20, NEK8, IRF1, SRSF3, HSPD1, ABCD4, TM2D2, CPEB4, AEN, TULP2, SPAG9, ACADSB, STT3B, GNL3, TMEM101, CLASRP, IMMP2L, CRY2, RPL3, PRKAG1, RPLP0, MRPL27, TTC3, CSNK1G3, SELENOI, FTL, VWA5A, GOT1, EEF1A1, SLC38A2, SRCAP, IMP3, MFN2, RPL26L1, CAAP1, CCN2, ABCB8, FDXR, PTPN11, CITED2, SARAF, FASTKD4, STK17A, H3C12, H2BC11, COPE, ATP6V0C, CCAR2, DPP9, GZMM, SNX14, RPS14, ZCCHC8, MT-ND2, GIPC2, ALCAM, PPP1R16A, NUP98, AFF4, FAM149B1, STN1, IL4I1, APBB3, MFAP1, CCDC61, ELMOD3, IFT20, ITFG2, CELSR3, GCN1, PRELID1, IER2, CDC37L1, SFXN5, ANG, AP1AR, ATF2, PFDN2, SLC39A14, COPZ1, LLGL2, MCL1, SEC23B, SOCS1, SNX11, PIGG, SLC26A2, DDX59, C12orf57, UFL1, DDX6, DIMT1, ARMC7, RPL18A, GGN, H2BC21, CYCS, CKB, TPT1, DDX54, GCC1, AP2M1, RAB5B, WDCP, COMMD10, DDX17, MIEN1, BOLA3, ELOC, STX5, PUM1, ZFC3H1, SLIT2, TICAM2, C8orf82, BLTP2, ZNF8, SLC71A1, SLC3A2, CCDC40, HSD17B12, SPG7, SUOX, SUPT4H1, HDHD2, GCH1, GHITM, TLL2, C7orf25, GAPDH, ENDOV, RPL27A, VPS33A, RBMXL1, SELENOK, MIA3, TCF25, NIPSNAP2, RPL35, CBR4, MTHFD2, GTF2A2, ENDOG, EIF2S2, KDM4C, MRPL12, ZNF77, CCND1, TIGD3, CRK, HUS1, SDE2, ID1, RAB7A, MED26, ZFP36L1, ESYT2, ERVK3-1, ANKRD42, JUNB, CTH, NT5C2, NUP153, RBM7, METTL1, UGDH, GSTO2, TBCCD1, UQCC6, SNRPG, PRMT3, MTFP1, SLTM, EIF1AX, ZKSCAN1, USP16, NCOA3, TAS1R3, RPS7, NOSIP, WDR45B, CAVIN1, CEP83, PLAUR, THOC5, SPHK2, POLR1F, TMEM259, FBXO6, DCAF13, EGR3, RPL10, INTS5, ZBTB11, SMU1, FNDC3B, NSUN4, ABTB2, ZC3H6, TBL2, SERINC5, TNPO3, KTI12, ISG15, WDR4, ZFAND5, SLC20A2, NPM3, HSPA8, EPC2, ARID5A, ITSN1, HAX1, GART, CCDC138, RPS3A, CYRIB, GNAI2, GRAMD2A, SEPTIN11, BCL10, ELL3, ETS1, RBM15B, ANXA7, RPL28, SH2D5, TPM3, PRRT2, TAF13, GADD45A, NANOS1, CTHRC1, SACK1D, GTPBP8, SIRT1, SAXO1, RPL41, CHCHD5, MT-ND5, ZC3H10, MSMO1, IVNS1ABP, NRAS, ATXN2L, AMD1, TLNRD1, C6orf120, CREB1, EPS8, DCAF8, ATP1A1, RPS6, MAD2L1BP, GOSR2, POP5, OMA1, AKAP8L, P4HA1, FDPS, ZNF608, INSIG1, MICALL2, GPRC5A, DNAJB12, AHNAK2, FUBP1, NOA1, PDIA4, PITRM1, TOB1, ULBP3, OPN1SW, RPL21, H2AZ1, LARP4, GOLGB1, TFRC, STC2, ATG2A, ATP1B1, SEPTIN10, AHR, NTMT1, ST3GAL3, AGO3, INPP5K, TCTA, RPS2, PPP1CC, MND1, MATN1, DALRD3, NFS1, SLC38A10, ISYNA1, DESI1, RAB11A, RCC1L, ARG2, RBM39, GEM, KDM3B, YARS2, JMJD8, FAM133B, STRAP, NAA80, NR1D1, ACYP2, MAPK14, MSTO1, CREB3, SECISBP2, RECQL5, HNRNPAB, BCAS3, PDCD4, UBE2C, MED20, SLC35A4, CUL7, RPL27, BIRC3, EFR3A, RANGAP1, C12orf60, CNP, EIF3J, SETX, ORAI3, RANGRF, TBC1D22A, DKK1, LRCH4, LOC122455342, RAB1A, STYX, QRICH1, HRH1, LGMN, MPZL3, SLC35B2, TTC33, JMJD7, NSRP1, AMOTL2, NOP56, ZNF34, RBM14-RBM4, RTKN, BTG1, PABPC1L, AAMDC, H3-3B, ZMAT5, RPL23, ZSCAN21, PHB2, PLEKHB2, UAP1, YIPF2, NOCT, NFE2L1, C11orf91, TIPARP, ETF1, SLC33A2, DYNC1LI1, RIPOR3, ASNS, ARHGAP45, THAP7, DNAJB1, HIRIP3, DNTTIP2, CNBP, FTSJ3, HIBCH, PRDX1, PEAK1, PPRC1, CACNA2D2, ZNHIT2, ZNF335, TMBIM6, RNF19B, BBS10, ERP29, EEF1G, EIF4A2, RAP2B, GRPEL1, ADNP, DCBLD2, C2orf68, USP48, CD2BP2, TNFAIP1, CLDND1, KXD1, USP45, MAN2C1, ATF3, RPAP3, RPL24, HMGB1, GOSR1, FASTK, ZFP36L2, ALG3, PLEKHN1, H2AC6, PABPN1, AKAP8, THUMPD3, TMEM88, CDK2AP2, ESYT1, HIP1R, RPL4, ANKMY1, PSMD8, PCNA, TAF10, IPO7, SLC7A11, HAP1, NMD3, CPNE1, ETV5, EXOSC6, MTFR2, RAB24, TRIM41, FAM3C, ERLIN1, HCFC1R1, ARFIP2, CD320, YWHAQ, URM1, WBP1L, ZNF562, DIS3, H2BC6, RPL5, HNRNPU, ATP10D, EVA1B, ACAT1, MARCHF7, DNAJB9, UQCRQ, MBD6, BHLHE40, GCAT, SEC22A, CCDC97, NFKBID, PCIF1, ICE2, UNK, NOL7, DCPS, ARC, FSCN1, KRT8, TSPYL1, MED29, ZBED8, SEC23IP, PSMD12, MTAP, LEPROT, PSME4, COX8A, RMI2, GRWD1, DYNLL2, PSPC1, LUC7L2, TOR1B, TMED1, FAU, ADIRF, ADAM17, ZNF207, ROMO1, IRF2BP1, DUSP3, H1-10, TFAP2E, NANS, PDCD6IP, CTBS, TSPYL2, CRTC2, CCNC, GDA, CACYBP, HELZ2, SLC25A3, COPG1, VCP, ZNF280C, KDELR2, SEC63, RHOB, ZNF165, DNAJC25, MARCHF3, CEBPA, CNNM4, GGA2, SDHAF2, CDC42, HCCS, SETD6, SELENOW, GSTA4, EEF2, ETFA, CCNG1, SYT5, ERH, CDK16, NDST2, WDR37, VPS39, SYAP1, KIFBP, RSAD1, DNASE1L2, WDR54, SC5D, ZNF276, ANKFY1, RND3, INO80E, FMC1-LUC7L2, RAB5A, GPBP1, ACTB, H3-3A, GLS, HNRNPM, PDGFB, SERF2, GADD45B, SERPINH1, RPL36A-HNRNPH2, CUTC, TIMM8B, EPM2AIP1, TENT5C, CYTH2, SDC4, ENO1, RPS4X, HSPB1, WDR73, LRRC46, MLXIPL, RPL9, KIF5B, ENPP4, PSMB2, QSOX1, PTS, DRAP1, NDUFS5, OGDH, SLMAP, SCO2, LRRC73, PPP2R2A, RPL8, RPS28, EOGT, NR4A3, BCL2L11, TMED9, ARL4D, PYGL, SAT1, HES4, TUFT1, GGCX, COA6, EMP1, TRIM28, SRSF7, ERF, SLC2A1, SGMS2, TMEM161A, PPP1R15A, NFKBIZ, HEATR5A, CDAN1, STXBP4, MRPS28, UGP2, YTHDF3, PFKFB2, CPSF6, EPB41L2, SLC8B1, ATF7IP2, KRT19, SGSM3, ACADVL, MORF4L1, SND1, EPPK1, KIF9, PAIP2, NUP62, TMEM165, ETFRF1, RDH10, YJU2B, TUBA1B, KHDC1, POLR2C, RPS12, SDCBP, RPS24, METTL15, NFIC, RIPK2, DGUOK, CCT2, TXNRD1, KCTD5, GNAL, UBE2Z, SP6, TRABD2A, RPL10A, APPBP2, UBB, WDR47, MRPL16, ABCA7, RPS16, BIRC2, GPX1, SPRY4, JMJD7-PLA2G4B, FAM32A, HSPE1, GDI2, SMIM29, HSPE1-MOB4, SLFN5, TAF2, TES, RGS2, C2orf42, FKBP2, POLDIP3, UQCC5, SRSF6, NCBP2, FOCAD, TLN1, EARS2, CCSER1, TAF8, ZNF552, RPS10-NUDT3, LIAS, UBXN4, ACAP2, EIF1, DEPDC5, DNAJC25-GNG10, RBM34, CORO1C, PCSK5, EIF4A1, NABP1, SAV1, WDR89, MYL12A, LEPR, LRSAM1, CSNK1D, KMT2E, RPL6, DLL4, BTD, TMED2, SRSF11, RELT, WASHC4, AARS1, RPL36A, TRIM66, RPL12, HMGA2, SNAPC5, RPL34, SIX5, FBXW9, SLC35E3, RPP38, SAR1A, PDK2, RDH11, TRAF7, BANP, EBPL, EIF3A, NOLC1, LACTB2, RBM14, ARF4, SCPEP1, CSRNP1, FIBP, RPS23, EAF2, CTR9, RPL38, ETV3, TAGLN2, BMP4, AQR, NME1-NME2, HMGN4, TMEM198, DHX36, MAPKBP1, TUBA1C, CBX4, MRPL30, GLMN, CHD2, MAT2A, RNF34, EFNB2, COMMD1, RPL37A, COQ7, UGCG, TXN2, HMGCS1, IFRD1, KLF4, KIAA0753, VEGFA, HMGB2, RRAS2, TNFAIP3, PARP2, CSDE1, CRELD1, TERF1, LRPPRC, C11orf71, EIF4A3, SEC22B, CCS, CKS2, STAT2, TUBGCP6, SLC50A1, RPL14, HACL1, PSMA5, EGLN3, HMCES, SPSB2, LRRC24, TUBA1A, MPL, PPARD, NUDT17, PRMT5, LOC114841035, NDEL1, PLK3, ATG12, SLC35A2, SETD5, MVD, PSMA6, THOC6, PLPP3, H2BC4, INTS6, RPS11, GTF2B, RBBP6, TIGD6, SLC75A1, PTPN6, C5orf24, BCL6, YWHAG, OAZ2, IQCC, LONP1, RBMX, NACA, POFUT4, FOXO3, BAG3, NDUFA7, SLC19A2, SPCS3, NME3, ZBTB48, CHAF1B, ADSS1, ERP44, PYCARD, CYP20A1, NUDT15, CEMIP2, ANXA3, SOCS3, SCARB1, ATG5, ANXA2, SNRPD2, ZNF19, TMEM267, NME2, HMGA1, BTAF1, ZNF296, PGM3, FASN, EIF1B, PILRA, SFN, NDUFB10, PIK3R2, MLF1, AKNAD1, RPS20, RC3H2, SLCO4A1, MRPS33, PDLIM5, ABLIM1, TRIP11, CSNK1A1, KIAA1191, GLUL, UBE2S, CLTC, SYNCRIP, FGFR1OP2, GXYLT1, WDR55, ELOA, ZNF621, LYSMD3, KIAA0513, H2BC5, EZR, GLG1, POLR3D, SNRPB, CNNM2, MARCKSL1, GPR137, SRSF4, SPOUT1, DYNC1H1, DPM1, FAT1, IDI1, ABCF3, EDRF1, UBAP1, NUMB, TDG, TEN1, DPM2, SLC25A51, PTPN1, CDC37, THAP9, NEK10, IQCN, DUSP4, TIMM13, TTC5, PRR7, LMLN, CDKN1A, NFYC, ITGA6, TMF1, ZNF527, RPL35A, HAPLN3, BKGD, SMIM26, MRFAP1L2, FKBP3, SF3B3, SLC39A9, PHPT1, ENY2, UBE2H, MTREX, CFAP20, NDUFS7, GTF2H3, SDCBP2, ABHD10, HSPH1, RPL11, BTBD19, IER5L, TENT5A, NAT9, SPAG5, DDX42, LRCH3, EREG, RNF103, FRMD6, RPS15A, DENND10, CLK1, MRPS25, MIDEAS, SEPTIN2, PSMG1, RBM23, ZBTB21, MST1R, DELE1, P2RY11, CCDC106, POLG2, AVPI1, RSBN1, COPA, RCOR1, RXFP4, CCNL2, SERPINE1, RBM4B, KLF10, SEMA3B, ARHGDIA, NCSTN, NCKIPSD, HBE1, GABARAPL1, SP2, C21orf91, ZNF18, CALM2, PPIF, TGFA, ABHD5, HOXB9, PPP4R2, MPDU1, LLPH, SACK1E, DUSP5, MAMDC4, EIF2A, COMMD5, COQ3, RLF, XRRA1, AAMP, PAF1, SNRPE, ATRIP, JSRP1, ARHGEF1, ANXA1, ZNF487, PHOSPHO2, PSMB4, SOWAHC, RPL30, ACSL3, CRLS1, YWHAZ, CIRBP, FLNA, RPL31, DUSP1, BZW2, TTC27, CEND1, RPL22L1, CCDC186, AK1, WDR6, CEBPB, NDUFAF1, TAX1BP3, C11orf98, HUWE1, CD55, RPS27L, PER1, OSGIN1, LOC128125822, UBP1, GLOD4, EIF3D, DAGLB, S100A11, MMRN2, NUDT16L1, ABI1, PGD, NOP58, FOXRED1, ECD, ELP3, ZNF672, PCNX4, PRKCA, TSC22D2, TFAP2A, NR1D2, TM7SF2, PNISR, ATP6V1F, RSL24D1, NDRG1, DNAJA1, PYROXD2, NUCLEOLIN, COQ10B, TRAF4, RABGGTB, TXLNA, TMEM39A, MPV17, KRTCAP3, SFT2D3, RWDD2A, CEP70, CLN5, TECR, POLR2B, HSBP1L1, BBIP1, C22orf39, MAFF, DCLRE1B, DIAPH1, KLHDC9, MFSD11, BACC1, POMP, THADA, RBM25, EPHB3, C2orf92, CDC25C, SLC12A2, ZFAND2A, PACRGL, KNL1, TRNP1, DBR1, NFX1, RGS16, MANBAL, ABHD3, SMNDC1, SEL1L, GPX4, PTPRA, ASL, TLE3, SCAF1, CTBP2, KLHL21, SLC38A6, JMJD1C, C16orf46, EIF2AK3, MANF, SLC25A19, TCP1, ANKRD13C, G6PC3, MRPL10, DPCD, NOP53, PIK3R1, ZNF789, PPP1R2, TSC22D1, BTG2, PSEN1, TPD52L2, WDR75, CERS5, CHMP2A, ST6GALNAC4, EIF4G1, ELL2, IKZF5, GLRX2, ANKRD37, PKM, TIMM29, CALR, UCKL1, SELENOS, RPL23A, IP6K2, NEK9, INPP5E, RNASE11, LTA4H, UNC5B, SPTAN1, NUMBL, CYSTM1, TNFRSF10B, SPSB3, BPGM, CD59, BCAS2, RND1, ZNF721, CD44, METTL23, MICALL1, RPS21, NKIRAS1, RIPK1, SGK1, LRRC23, TSG101, LOC128125814, SNRNP70, OAT, BOLA1, RBM3, PDCD6, ZCWPW1, VAMP1, FARP2, CDK12, FEM1C, TMEM14B, NR2F2, STIP1, SLC30A9, DAZAP2, EDEM1, NXF1, DYNLT2B, PNRC1, TNFRSF10D, RPL17, SUGT1, MT-CO1, TARBP2, CCDC107, FAM171B, ZNF460, KCNK5, H1-0, CAV1, ARHGEF19, DNAJB4, TACO1, SAP18, SOX9, DENND2C, TWNK, SRXN1, KPNA2, NASP, TUSC2, KICS2, RNF13, CCNYL1, PSKH1, SREBF2, SRSF2, HMGN2, GADD45G, AREG, TEKTIP1, RPS27, TXNDC11, RTN4, RASSF5, SLC20A1, KLF2, YME1L1, CDC42EP4, USP53, SMARCA5, SAP30BP, SERTAD1, TXNDC17, USP39, NMT2, AP3S1, ZNF518A, SERPINB9, UQCRB, FAM117A, CCNH, KLHDC2, LSM5, GBF1, NOL11, FAM131A, ODR4, TNFRSF21, ERCC1, PUF60, MED17, CCT4, HDLBP, STARD7, CASC3, MAP1LC3B, POLB, RPL18, EPHA2, F11R, CSKMT, RBM8A, IMPA1, OVCA2, RAB10, TNFRSF6B, ADGRF3, HSPA5, SMC5, B4GALT7, SPOPL, H2BC15, TMEM150A, CPT1C, POLG, BLVRB, TMED7-TICAM2, RRP12, MGRN1, DDIT3, DNAJC27, RPF2, MMP24OS, CD164L2, WARS2, WDR24, CCT6B, NME1, HM13, NCEH1, CFL1, USP21, MAP2K3, SEPTIN9, SLC1A5, ZNF250, ZNFX1, FBXO34, VGF, FBXL20, SYCE2, PSAP, ZNF622, PRMT1, PGF, RAPGEF6, BRMS1, HSPA4, RUNX1, JMJD6, YBX1, ZNF425, MT-CYB, CEP192, TMEM214, GSS, WDR27, CCNA2, EIF4G2, NQO1, SOX4, PDCD11, DENND4B, GUK1, CASP6, TENT5B, ADM, GDF15, ETNK1, DERA, ARF6, LTAP1, L3HYPDH, ZCCHC3, NR4A2, ZNF143, FAM43A, BCAM, THEM4, TSPAN10, SEMA3G, XXYLT1, AZIN2, CLYBL, GTF2A1, WDR74, DERL1, IRF2BP2, RPL7, RPS6KB1, CALU, ENGASE, LZIC, RIPK4, LRRC14, RAB11FIP1, MAGOH, RPL32, TMSB10, NDUFB2, OGA, PITHD1, GLO1, DYNLRB1, TRAPPC2L, TRIM65, KIF27, CBX5, SDR39U1, CDK10, XBP1, VIPAS39, MTG2, TRIM3, RPLP1, RPL36AL, EXT1, EGR1, ARLN, KLHL11, NRBF2, MRPS26, TOPORS, MRPS7, WDR82, PLEKHG2, AKIRIN2, PMF1-BGLAP, TATDN1, IDS, XPC, SELENOM, PGK1, CCDC90B, KPNB1, CDT1, OPA1, FDX2, COX7A2, FAM228B, RPS19, ASF1A, UBA52, TECPR2, MAGOHB, SEC61G, RNASEH2C, PLPP5, FOSB, RPL13, UBE2D1, MASTL, UBAC2, PRR13, TAF4B, CDKN3, ANLN, CYBA, MFGE8, TOR3A, YBX3, MT-ND4, KHDC4, DDX5, DNAJC3, PELI1, ERCC6L2, DPP3, SDHD, FAM222A, GINS4, GARIN4, ELL, PEX11B, RNF43, CACTIN, RBM4, GANAB, PTRH2, SREBF1, FOS, MYLIP, ZSCAN31, PIEZO1, BAIAP2, GPN2, MAPRE1, ASPH, EIF4EBP3, CHD1, PPIA, AMDHD2, ZNF653, EDC4, TP53INP2, ARIH1, SHB, LEKR1, COX11, CLU, MRM3, EPN1, COX14, AARS2, DHPS, NUP133, TTC19, USE1, PTDSS1, RPL13A, ADGRV1, SHF, BRAF, ZC3H12A, APRT, HERPUD1, PNMA1, LUZP1, STX10, XPNPEP1, ZBTB37, GMPPA, POLR2L, HNRNPK, LIN7C, C11orf65, ROPN1L, PPFIA4, PPOX, SNAI1, PI4K2B, YRDC, CUL9, MAP2K4, DEDD2, NMNAT1, SPATA1, MDH2, FICD, RSRC2, KRT18, MSX1, E4F1, RTEL1, AP4B1, SARNP, CDKN2B, PRPF4, DEPP1, SPTSSA, DNAJC9, ZNF580, CHUK, PIP5KL1, MAPK8IP3, AHCY
Column: 41467_2025_64668_MOESM3_ESM.xlsx-Table_S3_KAS-seq_results-Unnamed_0

Paper: PMC12575831
